Gene lists read by software from the paper's tables and supplementary files (Rummagene). Names were converted to human gene symbols, whatever the organism studied; row order is not kept.

Genes (15): GSTO2, PPARA, NDUFV3, ADIPOR1, HNRNPA1, TRIO, KAT5, NRAS, TAS2R16, RPL3, HTR3E, PDE4C, MAPK1, ATIC, CSNK2A2
Column: 44298_2026_213_MOESM10_ESM.xlsx-A549ACE2-Unnamed_1

Paper: PMC13754908
